Paper: PMC5515408 (part 1 of 2)
Gene lists read by software from the paper's tables and supplementary files (Rummagene). Names were converted to human gene symbols, whatever the organism studied; row order is not kept.

Column: pone.0180147.s012.xlsx-CME_Annotation-Gene_Symbol
Caption: instead appear to have a preference for the DNA damage response (S7 Fig and **S2 Table**)  Gene ontology of MYC-bound CME and NE sites in P493-6 cells.(XLSX)  Click here for additional data file
Genes (2123): KLF16, UTP14A, SLC44A2, TOR4A, THADA, ATP9B, NEMP2, SMIM10, RAD51D, LRP8, RASSF3, HPS3, LASP1NB, TCF4, PNN, CLIP2, SLC39A10, NARS2, SCRT2, CCND2, SC5D, LYRM7, SLC25A26, VDAC2, ALDH3A2, DNAJA2, SASH3, CENPE, RRAGB, RASSF2, DDX59, LAT2, CCDC34, NUDT19, SGMS1, ZNF860, PALD1, TAF8, ZC3H15, ST6GAL1, DIS3L, FAF1, CNTLN, RFC4, EIF4G1, REV1, FOXN2, QTRT1, NACC2, PANX1, MAP1LC3B, FANCD2, ATG3, EIF4A3, PAFAH1B3, PIP5KL1, RAD23A, ADSS2, AKR1A1, DNAJB12, CCDC126, SLC2A4RG, TPD52L2, TMEM185B, RCHY1, MSL3, WDR35, ANKRD17, HAMP, DCAF17, MATR3, GALT, HUS1, POLR1D, PHKG2, CBFA2T3, CORO1B, HSF2BP, TTC21B, DPY19L2, CARS2, RHOG, FAM161A, BEST4, SLC7A2, TBC1D13, PQBP1, CISD1, UBAC1, TP53RK, NGLY1, ATAD3B, NMNAT2, MRPS18B, NAGLU, WIPI1, TXLNG, SLC35F6, PDE8A, ZNF710, CCNQ, PPARGC1B, FAM110A, MICU1, TBC1D14, FAABTP, ATXN7L2, ALG3, AHSA1, KCNMB3, CFAP251, FXYD7, PCGF1, EIF4A1, WASHC2C, AP1S3, TRMO, HSPB1, RPF1, PRELID3A, PROB1, TRIP10, ATF7IP2, SURF6, DTX2, SMG9, BRD2, PGRMC2, ERN1, USP6NL, SLC1A5, CDK7, EMILIN1, TIPE1, RBM14-RBM4, CDC16, NOVA2, SLC25A6, NIPSNAP3B, TCEA3, HMOX1, RXRA, EIF1B, TAF1D, PPA1, NINL, NAA10, RPUSD4, S100A11, FLCN, DNPH1, RHBDF2, GTF2B, PDCD1, CABLES1, AATF, IMPA2, SQSTM1, C1QB, POLR2H, LTV1, RRAGC, GSTO2, ZNF438, ZFP36L2, EPRS1, MPZL2, PDZD8, SCD, RHNO1, FBL, DUS4L, SLC19A1, PAIP2, SH2B3, SELPLG, HDGFL2, IRAG2, GALNT7, SF3B1, PCOLCE2, INTS6, NCBP1, ADAMTS6, SIL1, SLC25A36, CENPF, PNPLA1, PGPEP1, PARVB, NINJ2, KMO, TUBA1B, NTHL1, GLB1L2, UNC93B1, TNFRSF4, SNAPC4, USP49, TPCN1, GGA2, GMPPA, BNIP3L, TXNRD2, RUSC1, BCL2L11, IFIT5, PKN1, ZC3HAV1L, RIOX2, SF3A3, GNL3L, DAZAP1, SRRD, CCDC47, CEP152, DHCR7, ZNF587, KIF2A, ZBTB24, PLK1, WWP2, COX14, NAB2, ABHD8, ADGRE2, ALKBH5, DNAJB5, TCERG1, FBXO5, ALOXE3, SEC24D, REPIN1, TMEM120B, EIF3J, SLC68A1, ZBTB7B, PWP2, CLIP4, VPS37B, NOP2, KAT6B, DHX36, ZNF529, QDPR, SYNGR3, ZNF84, HERC3, PUM2, MTDH, IVNS1ABP, PIK3AP1, POLRMT, HSBP1L1, ACO2, CREB5, TRIM14, EPS8L1, SLC60A2, COLEC11, WASHC2A, YTHDF1, PIP5K1A, TRIP13, CCDC57, PGAP2, TRAPPC2L, TAGLN2, ATP5F1A, ZNF239, RPL30, POLR3E, ZDHHC24, MTHFD2L, PPP1R13L, TERT, ZNHIT2, FAAP20, PFKFB3, CHAMP1, PIERCE1, ISL2, HGS, ALDH4A1, TET2, TCP1, CNNM4, THUMPD2, RGS10, KCNQ5, STEAP3, B3GAT3, RPN1, SMURF2, SERHL2, OTULIN, CAD, LIMS1, FAR1, HAPSTR1, AKAP10, AVEN, LAPTM4B, ANKRD34A, ZNF202, MAN2B1, SCMH1, NR2F2, SLC12A6, HSPBAP1, GTPBP3, CD55, DUSP22, GRWD1, HACL2, PIP4P1, THAP8, SIGMAR1, DVL2, CDK10, UTP20, NAA25, URB2, INKA2, HMOX2, TOMM20, RAB4A, ADI1, ULK3, BNIP1, TMEM229B, CGAS, FLAD1, GHDC, UTP25, CNPY3, SEC11C, PTP4A3, SNU13, CUX1, RGS19, SEC23IP, EMC2, ALDH5A1, DNPEP, GMPPB, PDCD5, ADGRE5, SLC36A1, HMGN4, HTATIP2, SRM, MPG, MARS2, RIMKLB, CAMK4, HNRNPD, HIC1, LRFN4, KDM2A, TST, ZNF565, SLC38A5, LOXL3, FBXW8, CNOT4, RSU1, FBXL18, PFN1, PRMT2IP, USP44, KLHDC8B, TRPV3, CENPU, MXD3, KLHL5, RNF130, OGFR, VPS45, S100A6, KLHL12, DDIT4, VPS8, LSM14A, STAG3, MBTPS2, SMAD2, PIK3IP1, TUG1, ACACA, ZDHHC9, CD180, NTN3, NFE2L2, LPCAT1, COTL1, NAAA, PODXL2, DNAJC6, STN1, C2CD2L, DEGS1, GFOD1, FOXP4, CACNA1G, NADK2, LRRC14B, RHBDD1, VAMP8, MCUR1, IPO4, GTF3C4, ACSL1, RNF145, PACRGL, LDHB, GYG1, HEMK2, CIART, SRP72, RCCD1, ARK2C, TXNL1, FRMD8, GAR1, CERCAM, PUS1, PTGDS, RANGRF, RFX5, HAGHL, MIX23, RPL22, MTX1, BCL7C, U2AF2, DCAF11, BBC3, FOXK2, HUNK, MDH2, CLCN6, ZACN, TFB1M, TSC22D1, ARHGAP17, TTYH3, ADIRF, CANX, EIF4B, ZNF324, INTS3, RAB8A, SLC25A10, BAG4, TMEM109, ENC1, NHERF2, P2RX5, SUCLG2, ARRB2, KLHL30, FOSL1, ZNF580, ZP3, TREX1, BCL7A, TIMM8B, EIF4EBP3, EML4, CERK, LAMP1, KIF26B, PRKCG, COL8A2, RTEL1, SLC25A42, NARF, POLD2, ACOT7, MCCC2, LIMD1, MRPS24, CLK1, MGLL, POGLUT1, DCAF4, ARPC5L, ZNF133, SFXN4, NOCT, TBKBP1, PPP1R14B, ANAPC4, CDK8, TSR2, PRDX4, FUNDC2, COMMD5, SLC37A3, RPUSD1, ERCC6, SUPT16H, NUDT9, SLC16A11, UBE2G1, ZFP41, KRI1, UNC13D, RPL27A, ITGB1, SLC35F2, LRIG2, SNIP1, CHPT1, GTF3C2, RPS2, EPB41, MGMT, TOP1, ICAM5, GPRC5B, PHACTR3, ENDOD1, SMIM20, DPAGT1, TENT4A, ARHGAP45, FAM156A, ANKRD28, NAPA, SUV39H2, NECTIN1, HSD11B2, IMMT, GTF3C6, WDR77, PLIN2, CCDC8, DDX51, MOGS, TSPAN17, ASPSCR1, QTGAL, LCLAT1, CORO1A, TONSL, METTL23, SLC25A46, SMIM5, NADK, RNH1, PRKCE, PSMC6, DNAJC8, CUL3, CHST11, SYT5, TUBB4B, ABCC1, TEX10, SMYD2, OGDH, PRPS1, BYSL, BRWD3, IKZF3, WNT10B, DDX3X, PABPC1, SREK1, NRBF2, RC3H2, CDV3, URM1, LBR, CBX5, FLNA, CLIC4, PTDSS2, PRKAR1A, CDCA7, SETD6, TRAP1, USP28, SLC22A31, PARVG, HNRNPF, CAND2, FAM3C, ZBTB10, TXNDC5, CHSY1, CDH15, DYRK1A, OSER1, NFATC1, GET3, DHX35, KLHL21, APC, SLC12A7, ENTPD6, IFT38, CDC42SE2, ZSCAN2, AKAP11, RPS27A, DOC2A, NAA15, IER5L, SETD4, ATOSB, SLC30A5, EZR, VHL, CEBPZ, ESYT1, BMP7, ADCK1, DNAJA1, ARHGAP10, TENT2, ZNHIT6, ZNF696, CRAMP1, SFXN2, AFG3L2, CCL3L3, BATF3, TCF25, PGM2, RTN4RL2, IGSF9, POP1, CCDC124, GADD45G, GGACT, ACAD9, PCIF1, REX1BD, RAB12, GIT1, RHOBTB3, KAT5, IER2, QRFP, CCDC102A, RRS1, SRP54, NFYB, UMODL1, ENAH, NAT10, SH3KBP1, UBE3C, RARA, RAB21, EFCAB12, NUP62CL, SGTA, CLN3, USP9X, PAWR, SYNGR2, MRPL36, LEF1, ADGRA2, POLD4, AVPI1, ZNF331, TLNRD1, KNOP1, GPR132, RPSA, U2SURP, REXO2, JOSD1, RRAGD, NOL7, H2BC12, REC8, SNX2, SLC26A2, ABCB6, TMA16, ZC3H10, EIF2B5, FAM13B, ORC4, USP3, FAH, CLMN, ZFAND5, G6PD, HEXA, TAF1, KHDRBS1, ZHX2, GALNT18, MIIP, TOMM5, GADD45B, KIAA0586, CC2D1B, SEL1L3, HEG1, HDAC4, MADD, TEAD3, TMEM243, THAP12, CRTAP, PRMT1, SHLD2, CAMTA1, HNRNPH3, TIMM8A, EEF1D, TIMM23, CD72, PDHB, UQCRC2, NME4, UFSP1, VMA21, CITED2, INHBE, SCART1, GEMIN5, HES1, CAMTA2, ZBTB33, UHRF1, RNPEPL1, IL17D, PIK3R4, ZFC3H1, EARS2, SLC25A1, NFKBIE, LRIG3, MAP2K3, GAA, TPP2, THAP5, PRDX3, EFNB1, SLC25A19, CDKN2D, NATD1, SSR3, URI1, SLC16A13, UBXN8, TESK2, CUTA, MTR, GTF2H1, SARM1, KLRG2, FKBP11, EXOSC2, HEATR6, FAHD1, BRF1, AK6, C1QC, CLN6, ZNF17, JRK, ADNP, ZNF770, GGT5, NOC4L, NT5C, CCDC9, MDH1B, POLR3D, CNDP2, ATF7, POLQ, SEC14L1, RAB11FIP2, MRPS18C, VPS33A, FBXO33, PLEKHG4, GSPT1, BCR, BCAP31, GDI2, ST3GAL1, SLC35B2, NIT1, RBM19, ZNF398, SNX10, FBXW4, CISD2, PDLIM1, TTI1, TMEM167B, MLXIP, ZNF566, TALDO1, CCDC51, AACS, RPS12, NDUFAF4, KANK1, PARP6, ATP1A1, STK33, ACOX3, CDH24, SCAP, ART5, IGF2BP3, PHB1, SNRNP48, AEBP1, DTD1, USP43, GCSH, SMIM11, GLRX3, SLC4A2, DYM, RCC1, CFAP144, DDT, SHISA5, CAMSAP1, SLC17A9, IMP4, NIBAN3, MEST, NOP58, ESF1, HSP90AA1, UBE2C, COXFA4L2, MRPL3, SLC39A11, ZCCHC2, SERF2, EFEMP2, STMN1, HERC1, GID4, FDXR, EDEM3, ARMC6, PARP16, PSME3, LMBR1, RELL1, TAGAP, TMC8, SNX25, CD63, IRGM, RABEPK, PYCR2, CUL4A, NOP56, UBE2R2, XRCC2, ALPL, PDK1, DHX34, APRT, FANCC, PTK2B, HIF1A, UQCC5, CHORDC1, ARID3A, SLC35E3, CD320, PSMB10, GABARAP, ARHGAP24, USP36, NABP1, RRP8, XRN2, METTL1, ISG20L2, ATXN3, LDHA, BST2, LAMA5, EIF3F, TRIM8, PMPCA, UBE3D, CCDC61, GPX1, ALDOA, HNRNPL, ELOVL1, SAE1, BOLA1, NDUFS7, MEF2D, FARP1, SLC38A7, TLE6, ACTL8, CREBRF, SLC16A3, CARD9, DKC1, COMMD4, UPP1, ICAM2, MXD4, PDK2, CDK5RAP3, CTTN, SMIM12, BHLHA15, S100A10, TSKU, USP13, VASH2, CLEC17A, RNF114, NTMT1, GET4, MYNN, ADSL, GOLIM4, RGS3, ANAPC7, C9orf85, ACOT9, BORCS6, B4GALT2, MCOLN1, HMBS, H4C11, DEAF1, DBI, SLC20A1, JAM2, BOP1, SLC2A8, ICOSLG, ANKRD6, MFSD1, SPRYD4, MAP3K4, GEMIN4, PRKD2, PRPF6, RNF138, SNAI1, CGREF1, MRE11, DCK, PER1, TMPRSS9, ZMYND11, C1QBP, TBK1, ING5, TMCO4, TBCEL, AGMAT, ZNRF3, UBA1, POLR3H, EPM2A, EEF1E1, AGGF1, C10orf143, MEX3A, H1-10, ABCF1, UCHL5, DMKN, TRAPPC8, DUSP14, YBX1, SNTA1, NCK2, NUP153, STIP1, EEA1, TFEB, POLG, AGL, HCFC1, ABL1, EXOSC5, XRCC3, PDCD2L, RIMOC1, RLF, SFT2D2, C12orf43, TRMT6, TMED1, NLE1, DDX18, PBX4, MRI1, PBLD, TBC1D15, PTCD2, RHEBL1, SNX8, TSHZ1, UBE2Q1, SLC31A2, TLL2, HSPA4, CCNB1, PINK1, NXN, ZNF593, ACY1, DUSP28, SCGB1C2, MRO, MEX3D, CFAP298, PTBP1, TNPO2, IFI30, CASP8, BCOR, LAMTOR1, TSPAN4, CCDC78, GALNT2, RSAD1, GEMIN8, RBM4, CBS, SSR1, MINK1, BMP2K, WDR81, CAMK1D, RPP25, ZNF783, SMARCC1, HBP1, CD7, INTS14, SERPINF1, CCDC85C, KCTD2, RAB29, PER3, CYB561A3, TMEM268, KICS2, HSP90AB1, IARS1, PTPRE, CORO2A, SKIDA1, C9orf40, RRP12, STARD10, SLC25A13, PIK3CD, RAP2C, UCKL1, LIN54, PPP1R3E, TUBA4B, DHX33, CKMT1A, HDAC2, AP3D1, SORD, SUPV3L1, RAB2A, GANC, NUP188, DUSP7, ZNF706, YBX2, IRF2, IFIT3, FAM76A, LAP3, SCCPDH, ABHD6, HSF1, MPHOSPH10, L3HYPDH, AKAP1, DGLUCY, SETD1B, GLYR1, SHMT1, HERPUD1, BCAT1, MZB1, FNIP1, KPNA4, BPTF, RAB39A, HSPH1, PEX11G, SRFBP1, ETS2, KPNA6, AK7, PGK1, ARGLU1, CHCHD4, RCC2, IPO7, FBXO32, ELAVL3, PRPS2, POLM, TBC1D17, DHPS, ATXN2, DHX40, IKZF5, MEPCE, HPD, SMARCA2, PLEC, PRPF40B, CENPH, PLD6, RAD9A, RPL22L1, HOMER1, ARHGAP6, AEN, ASIC1, PLIN3, SPRYD3, SNN, ADAM10, GK, LPIN2, TRDMT1, ZNF639, CCDC32, DNAAF2, NEK1, MAZ, LY9, KCMF1, TBC1D22A, SETD7, CHCHD10, PYCR3, RPL26L1, MGA, AK4, ZNF771, SLC7A5, ZMYM6, FJX1, FN3KRP, HYAL2, EDC4, DCAF13, RWDD4, PIM3, STAT6, TMEM69, PURG, TEX264, TYMP, TBC1D5, ZNF292, LGMN, CASTOR1, MCM4, ZNF500, RAB11FIP1, NEU3, HINFP, NIPAL3, ZNF496, METTL26, RAD54L, TIMM44, GTF2A1, ADNP2, DTYMK, CMTM8, NDUFA11, AP5Z1, NECTIN2, RXYLT1, KLHDC3, PATZ1, UBE2V2, ZNRF2, DNLZ, FMC1, SPATA13, TIAL1, SLC35D4, SMYD3, IPO13, SYNRG, AIF1, OLA1, FGF1, LRRC37A3, TMX4, GRPEL1, MCCC1, ITGB1BP1, TXNDC11, NPTN, PDP2, AMD1, RUBCNL, QTRT2, THOC1, DDOST, ZC3H8, MAX, ANKRD40, PES1, PITPNB, SLC25A22, USP31, ERMP1, UQCR11, SNTB2, PNISR, POC1A, DENND2D, TET3, DHX37, SLC39A8, PLA2G6, NPM2, PUS7, NEURL4, TBCB, MGST1, PSTPIP2, MDN1, ITPRIPL2, COPZ1, CEP83, INO80, ANTKMT, SMNDC1, HSPA8, ZBTB7A, RAB40C, LEPROTL1, CTIF, STEEP1, CSK, IQGAP2, FEN1, ADGRA3, TNIP1, AGPAT5, FAM117B, SCARB1, MRPL15, DDX54, HPS1, GLT8D1, BLOC1S1, CTSF, ZNF778, WDR87, ISOC2, ADCY3, WDR26, UTP11, GMFB, PPIF, SLC35H1, RRP15, NOC3L, BOD1, PLEKHH3, SLC16A7, RTN4, TFAP4, MARCHF8, MLEC, POLI, COMMD9, ZNF691, NOL6, TFDP1, TRMT61A, GFY, SECISBP2, ANGEL1, ARF4, LIN28A, TMEM192, GIPC1, WASHC4, CEP85, EXOC1, TLCD1, GOLGA5, SYBU, SMG1, NREP, C7orf25, FKBP5, MAP1S, LNPK, UNG, KDM3A, ANXA4, TUBG2, CIPC, PTCH1, ZNF460, GRK6, DDN, ERF, VWCE, NADSYN1, PEX26, HCFC2, ARF6, IGF2BP1, CCNG2, SCLY, ADAM15, TATDN2, NUP210, PPRC1, SOAT1, NAP1L1, TMEM184A, ZNHIT1, CCDC125, MBTD1, KANSL1, NFIC, TTF2, FGFRL1, MAPRE2, NFIX, GPM6A, IMMP2L, THOC7, TOR1A, LIN28B, GABARAPL2, DNMT1, ADRA2B, MROH6, RBM3, MSL2, ABTB2, MFNG, CD164, PRAF2, NR4A3, ZNF367, EPB41L4B, NBEAL2, ZBTB35, PVRIG, MTAP, LCORL, ZDHHC16, FPGS, PSMB3, METAP1D, GGA1, TAF6L, HES4, XPO4, ARMC1, RPS6KA5, NRAS, KCTD15, IL10RA, ELP2, ITPRIPL1, NTRK1, DECR2, TFRC, CORO7, TRIB1, IL12A, GTPBP1, PTPMT1, PRDM15, GNL2, NPW, LRTM2, MIER2, FAM90A1, TGFB3, ROR1, MATK, RAB30, SLCO4A1, IFRD2, C21orf91, KCNN4, UBR5, IL12RB1, GTF2I, PPP2R3C, TLE3, TMEM52, KANSL1L, PYCR1, ZNF669, IFT81, AGO2, DHODH, RAC3, PPP6R1, MACROD1, DIMT1, ZNF789, GPBP1, CSF2RB, GLRX2, IFT140, ANKRD13B, MEAK7, TRIM44, USO1, LPCAT4, MED26, BORA, CEP63, RAD50, SCN5A, C22orf23, MPV17, CRABP2, SUMF1, CNNM1, DNAJC12, HIRA, LIN52, MAPRE1, SERINC5, BTN3A2, CHD3, CCL3, KIAA2013, MCRIP1, NUTM1, FASN, DUS3L, ARHGEF1, DRC9, ZCCHC7, NUP35, OSM, ODC1, NSUN2, ATIC, RAP1GAP2, PKN2, CCDC86, EZH2, TRAPPC2, BAX, GGCT, CBR1, TMEM80, SERPINE1, OGFOD2, ANKRD37, TRAPPC9, NFATC2, KIAA0513, POP7, SPHK1, SGO1, CADM4, CRYM, ORAI1, IRF2BP2, OSBP, MTMR12, EIF2AK2, EPC1, FRA10AC1, HOMEZ, TENT4B, TBL1XR1, CD2BP2, GEMIN7, H2AZ1, BCL7B, AMDHD1, CDK4, SLC25A17, KLHDC2, C19orf47, KBTBD2, PRDX1, F2RL3, NYX, KIFC1, CD79B, EIF3K, NFRKB, ATXN7L3B, KCNH4, PLEKHN1, STK35, BRD9, STX7, MANF, LRRC34, JPT1, CA4, SMIM19, HOOK2, CLK4, GRB7, OTUB2, UVSSA, SLC2A13, CCDC71, RNF207, PI4KA, MCM9, SLC9A7, P4HTM, PDE12, TMEM126B, SHMT2, PCCB, TIGD2, TMEM273, EIF3E, PGGHG, ATAD3A, PSME3IP1, STX4, CYTH3, NOL8, ARSG, EBNA1BP2, RIN1, DDX56, SYDE2, ALMS1, TMC6, NCF4, TTC4, EGLN3, MTHFD1, COMMD8, AGTRAP, DENND6A, CENPM, MSH6, ARF1, PHF20, STK17A, THAP4, G6PC3, MTFP1, ECSIT, FAM120C, FAM135A, PRKCSH, ZNF296, JADE1, DMAC1, ZFYVE27, PAK1IP1, LIG3, MIF, BLVRB, RHOH, FOXP1, SETDB1, PTER, RAPGEF3, C1orf198, FTCDNL1, MYO1C, CRIM1, ZFPM1, PSMA1, CMC1, ATN1, BTF3L4, RALGDS, E2F3, KHSRP, MICAL2, RBCK1, EIF3H, DOK3, SLFN11, MGST2, DDX39A, ADCK5, UBXN6, ZNF318, YDJC, LTAP1, MTCH1, MAT2A, ESRRA, UBIAD1, UNC79, MAT1A, PSAP, ANAPC1, CKMT1B, HMGN2, MFSD12, NR1D2, ALDOC, C2CD2, SPG21, TMEM42, TSN, RUFY3, IMP3, YPEL5, GJA5, GSE1, PPID, DUSP2, ACSF2, WDSUB1, DIABLO, RAB24, CPT1A, EIF3A, FAM217B, SOCS5, STK26, SKIC3, TCF3, ZNF616, RPLP1, MEGF9, ZNG1A, ARRDC4, DPH2, PPM1N, TAMM41, TMEM119, HDHD5, USP14, GNS, RAB3A, EFHD2, UTP4, GCLC, COMMD10, XYLT2, PUF60, CDK2AP1, WDR89, ABCA1, KRTCAP2, APTX, TEC, ARFGEF2, RNF223, PDPR, CNIH1, NET1, TCHP, RRP9, LRRC61, TCFL5, PGP, CACUL1, TCOF1, SEPHS2, ARHGEF3, MED28, SCO2, YBX3, IP6K1, ZMYM3, RPL35, ENOPH1, BFAR, DNAJC1, ATP5ME, TXLNB, ANP32B, NLRP6, TBX10, EEF1B2, WDR86, LINS1, SYNCRIP, CFAP68, NAA50, TUBB4A, UQCC6, TMED3, BROX, IFITM5, PFKM, VPS16, VOPP1, FZD3, ITFG2, OAS2, MCPH1, DIAPH2, CCNYL1, ANGEL2, DPP7, MAPKAPK3, NUDCD3, CEP131, LTBP4, KIF18B, METTL13, P2RY8, PRPF19, CIITA, VKORC1L1, PRKAG2, RDH13, SDC3, PPM1K, MICOS10, FOXRED2, JADE2, NUDC, ATOH8, PRR5, TNFRSF21, ATG2B, NR6A1, FAR2, TNFRSF8, RFX1, SLC27A1, SLC12A9, SLC22A4, TIMP2, HPS5, IRF9, CHCHD6, UBA52, MRM1, NME2, NAA60, ATP6V1C1, PHF7, HES7, WDR17, KCNN3, FEM1C, ATF6, SLC35C1, MAGI1, KDM4B, DZIP1, NIBAN2, MTPAP, GNAI2, DHX58, MBLAC2, ELP6, NID1, ATXN1L, SMIM26, FEZ2, ATP6V0E1, PRDM2, LY86, ISG20, PNMA2, DUSP5, SLMAP, XBP1, PDE4A, CCDC6, CALHM2, TRIP6, ALG1, KATNB1, ZNF124, NUCLEOLIN, CAMKV, LRRC56, SNX5, TMEM131, MINDY2, RIOK1, AMPD2, GIGYF2, ZNF628, HSPG2, ACTR3B, MYBBP1A, FAM174C, MIEN1, ATP7A, ANXA6, CRB2, IRF8, PARPBP, RASGRP2, MIPEP, SLBP, CDKL3, LZTS2, MXD1, TUBB3, ZNF574, PHPT1, RAB7A, WDR36, FGGY, DCTN1, FEM1A, AGAP3, ATP5MC1, ZNF417, FHOD1, EGFL7, PDSS1, PAQR3, PTPDC1, MIMS1, BHLHE41, NAA38, TCL1A, PFAS, KHK, TAF4B, NUMBL, RLIG1, TIMELESS, STAT5A, UVRAG, SLC25A39, DOCK6, RHEX, SMAD1, CORO2B, APP, SETDB2, SPOCD1, PKM, FAM241A, MIA2, PUM3, PPIL1, PTGR3, ZNF814, RPF2, ADAP2, ASB3, PNO1, PCK2, ABCA3, AFG2B, SLC43A3, ZMAT3, EPHB2, EIF5A2, PDCD4, RAB3GAP2, EEFSEC, DLL3, VPS50, ASB2, CHST2, GOLGA8A, HNRNPU, ST3GAL6, TMUB1, COA7, KGD4, SCAMP3, ATP6V0D1, CCNB1IP1, ARAP1, BCL3, VCF2, ZNF532, IDI1, RASAL3, RPS28, GNPAT, RAP1GDS1, BCAS3, OAF, TMEM18, GNA13, CLUH, JAML, NEMP1, SLC30A3, DNAJC7, CHAF1A, SH3BP5, AP1S2, IKBKG, CAMKK2, MPV17L2, SMG6, C1orf216, RIOK2, TBL1X, CLK2, SMG5, WBP2, ACTL6A, PLAG1, FOXN4, NFX1, ZRANB2, NOP14, CDH23, VDAC1, ITGA4, KAT6A, SMIM45, DCUN1D4, BAG1, STXBP2, MSI2, MYO19, GLS, SLC30A1, EEF2K, FUZ, SPNS1, CBX8, MTERF3, SCFD2, ACAT1, MCL1, ATP6V1A, GIMAP2, KDM2B, BICD2, GNL3, PAICS, SELENOS, EHD1, SIRT1, KREMEN2, PUS7L, GPM6B, LONP1, YEATS2, ASS1, SAYSD1, AQP3, SEPTIN9, SNX32, ALDH18A1, SLC43A1, HPSE2, TEAD4, PRKAR1B, LYAR, NUP88, MIB2, GMNN, SLC29A1, EPOP, MTHFD1L, PSMG4, INSR, VPS11, CDCA4, PLA2G4A, TNFRSF10D, MMAB, LCN10, STRBP, TNFRSF1B, TKT, PNPLA7, SELENOH, EPS15L1, CAMKK1, SLC25A37, TACC3, RHOBTB2, FSTL3, LYL1, IGF1R, SLC71A2, ALKBH8, DOHH, LRRC8B, LACTB2, CAMK2G, PSEN2, STK25, DHDDS, KLHDC10, PCCA, GBE1, GPSM2, MAPK8, ADAR, DNAAF5, VIRMA, EP400, PTGES2, PRKCZ, ATG16L2, RABEP1, KBTBD3, VPS36, SMIM1, RAB5A, SP100, PDIA4, SFMBT2, TEF, APBB3, TNFSF14, RFESD, PHYKPL, RRP7A, PDIA5, SH3GL1, CDIP1, RPL10, PI4K2B, NEK6, NMNAT3, SLC2A4, WDR90, TGFBRAP1, NXT1, PANK4, PHGDH, SSBP4, ACAP2, COMTD1, MYDGF, SH2D5, ERP29, C14orf93, PABPC4, APEX1, ATG5, NPM1, WDR43, TAF12, SPPL3, LMNA, ASB6, MAEA, CCDC88C, RCL1, RPIA, HADHA, CYTH1, MC1R, FDX2, E2F1, GCDH, DCPH1, TRADD, NT5DC3, RTF1, ITPA, TTLL11, CDK20, DENND6B, VGF, WBP2NL, PISD, MON1A, FOXJ3, TFB2M, EZH1, RPL19, PC, SPATA2L, NECAP2, CNPY2, DNA2, PACSIN2, E2F6, GLRX, HSPA5, VPS26A, PFKP, E2F8, ALDH1L2, DNAJC16, COPS7A, ZBED3, DIAPH1, OAS1, TCEANC, ESD, TMEM102, NME1, TOR3A, MRTO4, H2AC14, NPTX1

Column: pone.0180147.s012.xlsx-NE_Annotation_2-Gene_Symbol
Caption: instead appear to have a preference for the DNA damage response (S7 Fig and **S2 Table**)  Gene ontology of MYC-bound CME and NE sites in P493-6 cells.(XLSX)  Click here for additional data file
Genes (135): MARCHF3, SH3BP5, CPEB1, CLCN3, CYTH2, PDE4C, ZNF44, GTF2F2, SEPTIN7, AP1S3, MOGS, CHLSN, RUFY2, PSMC3, DISP1, RNPS1, ZNF675, MTHFD2, NINJ2, DYRK3, SYCP2L, TNFRSF1A, TMF1, SMC6, MAP3K1, HNRNPH2, KCNE2, SKP2, ANKMY1, NUP107, SDHAF4, ESRP2, SULT1A1, PDE7A, TMEM165, ZNF398, RAC2, NES, GEMIN6, TRIO, TPM3, GORASP2, ACACA, DGKH, FYTTD1, PLS1, KATNBL1, MTF2, POU2AF1, ZNF25, DDIT4, SYNGR4, SRM, ZSCAN16, TRAF4, HMGN3, SLC6A6, TMEM131L, ERLIN2, CREB5, KANK1, GPATCH3, GPX1, FNBP4, BTN2A1, THUMPD1, DCK, CBY1, PIAS2, CD28, PRDM4, GTF2H2, ZNF416, ZNF350, DRC4, NUDT17, TEX22, PMAIP1, GTF2H2C, SPATA2L, IER5, STAT5B, KHDC4, TATDN3, DPH1, GGH, FH, H4C3, ARFGAP3, BHLHE41, THAP1, YES1, ATXN2, TMEM170A, SQSTM1, BCLAF1, KIFBP, H2AJ, BBX, DNAAF3, TMT1A, INTS12, TPCN1, MNAT1, RNF34, RCAN1, ATAD2, PCMTD2, TMX4, HEATR5A, DHX8, FRYL, NSMAF, RPS5, AXDND1, POMT1, UBE2L6, ACTG1, SLC25A15, COQ10B, ENDOU, GON4L, ZNF282, CCDC127, SEPHS1, NDUFB3, AP2S1, MCRS1, LDLR, ZSWIM7, MSH2, ISG20L2, DRAP1, SRSF7, ZNF91
